Gene lists read by software from the paper's tables and supplementary files (Rummagene). Names were converted to human gene symbols, whatever the organism studied; row order is not kept.

Genes (11): KCNJ2 MEIS2 CXCL6 SAMD5 B2M DKK1 GAPDH ALDH1A1 PITX2 ACTB DIRAS3
Column: mv-v17-1209.nxml--Gene
Caption: also identified in one or more previously reported glaucoma related global gene expression studies (**Table 4**)  PITX2 affected genes identified in other glaucoma related global gene expression studies*CXCL6ADAMTS5DIRAS3BBS5ELK3GRPHAPLN1MICALL2PLP2SLC12A2ALDH1A1DKK1**KCNJ2**

Genes (25): CD4 PTPRR CXCL6 ALDH1A1 ELK3 LMNB1 SMC2 PPP1R35 PLP2 XYLT1 MEIS2 TMEM255A SAMD5 GRP CBFB GBP5 CEBPG IRS2 PMS2 CFAP69 DIRAS3 KHDRBS3 SLC12A2 BHLHE41 GBP2
Column: mv-v17-1209.nxml--Genes_identified_based_on_B_statistic

Genes (13): DIRAS3 KHDRBS3 SAMD5 PATZ1 ADAMTS5 CXCL6 PPP1R35 CTXN1 CFL2 MEIS2 BBS5 TMEM65 CBFB
Column: mv-v17-1209.nxml--Unnamed_5

Genes (20): CFL2 GALNT1 BHLHE41 ALDH1A1 PLP2 TMEM65 SAMD5 HAPLN1 MEIS2 FLG AUH LIN7A CXCL6 QDPR NOMO2 MICALL2 DIRAS3 CBFB PMS2 PIP4K2B
Column: mv-v17-1209.nxml--Unnamed_8

Genes (40): PATZ1 PLP2 BBS5 SAMD5 CEBPG QDPR CXCL6 BHLHE41 MEIS2 PIP4K2B DIRAS3 AUH GRP GALNT1 SMC2 CTXN1 NOMO2 KHDRBS3 CBFB PMS2 SLC12A2 XYLT1 LMNB1 ELK3 PTPRR ALDH1A1 GBP5 MICALL2 CD4 TMEM65 LIN7A FLG PPP1R35 HAPLN1 CFAP69 GBP2 TMEM255A IRS2 ADAMTS5 CFL2
Column: mv-v17-1209.nxml--Unnamed_11

Genes (13): DKK1 BBS5 KCNJ2 GRP MICALL2 ALDH1A1 ADAMTS5 SLC12A2 PLP2 DIRAS3 HAPLN1 CXCL6 ELK3
Column: mv-v17-1209.nxml--PITX2

Paper: PMC3102028
